Paper: PMC5591873
Source: Rummagene, which extracts columns of genes from supplementary tables. Genes are given as human symbols even where the study used another organism, and not in the table's order.

Column: Table_1.docx-0-Abbreviates
Caption: Cruz, MA, United States. These primary antibodies and abbreviates were explained in Supplementary Table **S1**  Click here for additional data file
Genes (8): CD86, MRC1, CD40, CD163, CD68, PTPRC, AIF1, TMEM119
